Paper: PMC10349407
Gene lists read by software from the paper's tables and supplementary files (Rummagene). Names were converted to human gene symbols, whatever the organism studied; row order is not kept.

Column: 12887_2023_4181_MOESM6_ESM.pdf-0-Name
Caption: in Additional Table 1. During follow-up, JADAS27 decreased from Md 11.3 (IQR 7.4–18.9) to 2.**6**  Additional file 6: Additional Table 6. Olink data Welch two sample T-test healthy controls and high disease activity
Genes (26): ARTN, CCL4, FGF19, NGF, CCL7, CXCL10, CCL25, IL20RA, DNER, NTF3, CCL28, CSF1, CD244, CCL3, GDNF, IL6, VEGFA, CD274, IL13, CDCP1, S100A12, CCL23, HGF, TNFSF14, TNFRSF9, OSM

Column: 12887_2023_4181_MOESM6_ESM.pdf-1-IL-18R1
Genes (25): NRTN, SIRT2, CD40, IL2RB, LTA, STAMBP, CXCL8, CCL8, IL33, IL17A, TNFSF11, IL4, ADA, CCL11, CXCL6, CXCL1, IL10RB, CCL2, TNFSF10, AXIN1, SLAMF1, TSLP, IL7, IL2, SULT1A1

Column: 12887_2023_4181_MOESM6_ESM.pdf-2-TNF
Genes (24): TNFRSF11B, IL10, LIF, CX3CL1, CXCL5, CXCL11, CCL20, IL18, IL5, CD6, CST5, TGFA, CD8A, CCL13, IL12B, IL17C, LIFR, CCL19, MMP10, KITLG, CXCL9, TNFSF12, CD5, IL10RA

Column: 12887_2023_Article_4181.pdf-5-Unnamed_0
Genes (10): LTA, DNER, TNFSF11, TNFSF14, NRTN, LIF, CCL19, CX3CL1, S100A12, TNFSF10
